Paper: PMC9900993 (part 1 of 2)
Source: Rummagene, which extracts columns of genes from supplementary tables. Genes are given as human symbols even where the study used another organism, and not in the table's order.

Column: 12967_2023_3934_MOESM7_ESM.xlsx-FC_ratio_of_26_RBPs-Supplementary_Table_S6_2_The_26_RBPs_that_significantly_improved_protein_translation_underlying_DN
Caption: Meanwhile, previous studies have demonstrated that protein translation could be regulated by RBPs [46, 4**7**]  Additional file 7: Tables S6. The RBPs that significantly improved protein translation underlying DN
Genes (26): AGGF1 TIAL1 EWSR1 HNRNPD TRA2A MBNL2 ZC3H7B TAF15 IGF2BP1 RBM47 FBL TIA1 IGF2BP2 RTCB HNRNPF FUBP3 IGF2BP3 HNRNPA1 CELF2 FXR1 CPSF4 HNRNPU ALKBH5 WDR33 NOP56 PUM2

Column: 12967_2023_3934_MOESM7_ESM.xlsx-FC_ratio_of_15_RBPs-Supplementary_Table_S6_3_The_15_RBPs_that_significantly_improved_protein_translation_underlying_DN_were_detected_by_proteomics_data
Genes (15): RTCB EWSR1 NOP56 HNRNPD TIAL1 HNRNPA1 IGF2BP2 TIA1 FBL HNRNPU FUBP3 TRA2A HNRNPF FXR1 TAF15

Column: 12967_2023_3934_MOESM6_ESM.xlsx-1809_unchanged_genes-Supplementary_Table_S5_2_The_protein-per-mRNA_FC_ratio_analysis_for_1887_unchanged_genes
Caption: to systematically explore expression differences between proteins and their corresponding mRNAs. A total of 2,9**6**  Additional file 6: Tables S5. The protein-per-mRNA FC ratio analysis
Genes (1804): SH3GLB2 MAGOHB CRK KBTBD11 DNAJB2 LCP1 ALDH16A1 IK GOLGB1 PSMD10 HNRNPD PURB VAMP2 UMPS GDI1 PFKM MAPRE3 HGS EEF1D SF3B1 RDH14 TPCN1 PSPC1 GMFB NGFR COX7A2 PRDX3 HSP90B1 EXOC8 NHERF2 SWAP70 ISOC1 TMOD2 ALCAM PPM1B SEC23IP RAD21 GGA1 PPP2CB NMT1 CRIP2 PACS1 ITGAV CDK5 CNPY2 CASKIN2 HNMT HOPX CPQ PNPT1 PRKAR2B S100A11 EGFR LAMTOR2 PPP3CA SEH1L SNF8 RANBP6 SGTA ALDH5A1 TUBGCP2 MON2 COL4A4 EIF2A EIF4G3 CPSF7 GBP4 NDUFS5 CAB39 EFHD1 PITRM1 DENR EIF3G KLC4 CAPZA1 PPP1R8 SERPINB9 PABPC4 NUCB2 MGP HSBP1 MT1E POFUT2 SEPTIN7 DOCK4 GSTO1 RCN2 CLYBL RAB18 ZNF185 ACSL1 USP7 NLN PGLS KIF2A EXOC5 CP PDPR MAOB PAPSS1 FKBP8 SF3B4 SNX17 BRCC3 TBCB CGNL1 RAP2C POLR2B PSMA7 BAG5 TUBA4A APPL2 RPL22 CFI PDLIM5 ROCK1 APOO NIT1 CLDN5 VAC14 PTBP3 USP9X GALE VPS33A COMT CAMK1 HBG1 BROX ATP1A1 TIAL1 ANXA1 OLA1 ABCE1 GGCT SNRNP200 RABL6 AHCY CRYZL1 PTGES2 AMPD2 KDSR ATP6V1C1 NDUFA10 XPNPEP1 BACC1 RABGAP1 TNS1 PCBD1 DCTN2 AKR7A2 RPN1 ACAA1 DDX19A CPSF1 MTHFD1 CTSB SERPING1 SDC2 EMC1 VPS35 OAF ATP13A1 HNRNPC SNTA1 EIF2B3 WDR81 AFG3L2 LUC7L SHC1 TSG101 HNRNPU ALDH7A1 ARHGEF1 TLN1 LRG1 COMMD5 KPNA4 RHEB AGO1 HEXA PSMC2 PTGR2 TIA1 XPO5 ARMCX1 CDC42EP4 ITGB2 LAMB2 ARHGAP28 FAF2 VARS1 RDH11 GSTM3 NCKAP1 PHF5A UACA PARK7 TP53BP2 BPNT2 EIF4A1 LAMTOR5 HNRNPDL PCYT1A MAGT1 EPS8L2 ARMC10 ARL6 ECH1 FSCN1 JAM3 EXOC1 SH3D19 TRIM21 KANK2 MOCS2 FHL3 XPO7 PNPO SKP1 PREP UQCRQ CCT4 NDUFB3 COPS3 ATAD1 ACAT2 CKAP4 ALDH9A1 TPP2 STAT1 IDE SRP68 DECR1 PABPN1 CAND1 BCLAF1 VPS18 AASDHPPT APOOL DDX19B NUP205 MIA3 BCKDHB RBMS1 PVR HSPA4 GLRX LEMD3 PTPRA TGOLN2 PSMA4 EEF1G ASL SF3A2 NPNT DLAT MPI SRPRB NUDT5 SMS CDKN2AIP SEC24B M6PR HBS1L CHD4 SSB CCT6A FTO SYNPO OLFML1 CLCC1 GCLC GBP2 CCT5 ACTN4 TMT1A IMPA1 RAB2A RPS4Y1 DPP7 FECH DPT CLASP1 PLS3 KIAA1671 NUBP1 AP3M2 PSMB8 FTH1 CBX1 LAMC1 ANKFY1 SLC25A11 ABI2 TBC1D2B LACTB2 RPLP0 PURA BIN1 GMDS RER1 STAB1 MDH2 AP1S2 AGO2 NDUFS6 STX18 IRAG1 RPS2 PTER NID1 CHKB EZR SLC25A20 IFIT3 PALLD TJP1 TPD52L2 AQP1 TYRO3 ATIC MEMO1 NOTCH3 ACAD9 ME1 VAMP5 VBP1 RAPGEF3 ARHGAP35 NUP155 GPRC5A PTPN6 TMOD1 WDR91 CSRP1 FNDC3A CCT8 PHB1 MYO1E IQGAP2 FGF1 GALK1 UBQLN1 ITCH DHRS4 VPS37A GLB1 SRSF2 RMDN3 PSMD5 NONO MPST DPYSL3 SPCS3 TARDBP SRRM1 DCTN1 G3BP1 IDH3B VCP NT5C UNC45A OSBPL1A ADH5 ATP6V0D1 NTNG1 FAM114A2 ANXA7 DUSP3 EPHX1 ABCD3 COMMD8 PIK3C2A ATP2A2 BAIAP2 RAB4B LMO7 SPECC1L PCMT1 RPS19 NUP93 GNPDA2 PTPN9 CAST STXBP2 MTCH2 FERMT2 SLC12A2 VDAC2 UBE2V2 PSMA3 EPB41L5 GNPDA1 AIFM1 EHD1 HLA-DQA1 ABRACL SNX5 RAB5A NNT GYG1 HDAC2 NDUFAB1 DMD SMCHD1 HLA-DPA1 MT2A SCP2 NAGA SNW1 POFUT1 CRB2 DRG1 VDAC3 MYL9 MAVS GALNT2 IQSEC1 NPM1 POLR2A ARL3 SMARCA5 TXN2 EIF3M JAK1 L3HYPDH CANX PSMA1 AKT3 PML CDKN1C MPDZ CCDC47 USP14 SLC27A1 IRF2BPL PRKAR1A CDC5L DARS2 NIPSNAP1 CAND2 SBSPON FAM107B AGFG1 COMMD1 ITSN1 WDR13 ERLEC1 OXSR1 HEBP1 PDIA6 PPA2 CUL1 PRKCD IGF2BP2 ITGA6 C8orf82 ABHD11 CTNNB1 PDCD6IP EIF5B PTPRM COTL1 PSMB6 EXOC7 SRSF6 ACOT9 MAPK1 MAPRE2 TRNT1 S100A16 G3BP2 FRMD3 PPCS PFN2 PSMD6 FAHD2A GNG7 NRBP1 WARS1 PSMD7 PSMB3 TMEM245 OSBP METAP2 EFNB2 PIK3C3 APBB2 ECI1 CNBP MYL12A SUGT1 ACADS SUPT5H PTPRC NPR1 CD46 MCCC1 PSMD8 TOLLIP STX4 PGM2L1 SMAD3 FH TP53I3 PSMD12 SORT1 SFXN2 CLIC4 LRRC1 CSTF2 BST1 ACOX1 GIPC1 MCU HIP1R SF3B5 RASA1 HSPE1 NDUFB8 CNOT1 NDUFS2 RANBP2 BCS1L DES CDC50A YWHAB STK39 MSH2 RBM12 F11R USP15 ILDR2 STK24 PPP1CB NECAB1 ABCC1 NFASC SAR1A PRKAR2A ATP6V1G1 MTAP CRIM1 CCAR1 KCTD12 SEPTIN11 TMED10 SRSF3 PRX TBK1 USP47 PGM1 RRM2B AGPAT1 SERPINB1 NUP160 ARHGEF12 SEPTIN6 DAB2 NFKB1 NSFL1C EXOC6B AARS1 LXN HSPA9 ACO2 MYL6 SMARCA2 MMS19 OAS2 DNAJC10 CCN2 RALGAPB OSTF1 TP53BP1 DAP3 MSN AHCYL1 SUOX CPN2 EIF5A RAD23A ETFDH RHOT1 OAT CHCHD3 SAFB VASP PPP1R12C NDUFA9 TOP2B SUCLA2 PPIH CHMP4B CFL2 ARPC1A PPFIA1 SCPEP1 BLOC1S2 DNAJA3 DDX3X AK3 EIF1B ZNF512 EMILIN2 PDIA3 CYB5A HNRNPF TGFBR3 PYGB PPP1R9B NEDD8 DNAJB6 LTBP2 CYB5R3 ALYREF DDX23 APOL2 TSLIG3A RAB5C STAT2 AGPS ARFGEF2 CD93 DOCK6 ARFGEF1 RERG SLC25A6 UFSP2 DFFA LRRC32 TUBB6 ACTR2 CMPK1 FNTA USP39 PECAM1 STRBP NTPCR LGALSL MGAT1 GAPVD1 ITGA3 EEFSEC PFKL SRRM2 ACTR10 ACBD3 CNPY4 TPI1 TBCE REPS1 DCTD NBEA ATOX1 AIMP1 TPBG BLMH PRPF6 NQO2 FLOT1 PIR DDB1 EPN1 CAMK2G TBL1XR1 RO60 ARHGDIA IFIT1 ILK LYN ISOC2 GPHN ESD ADSL MINK1 SDC4 PTGES3 XPO1 RUVBL1 RAB11B UBE2K SARDH TARS3 GSTM2 DNPEP UGDH COPG2 RCC1 VPS26A PRDX4 PC PRDX5 TPP1 ARHGEF15 HTRA2 CD14 POGLUT1 DYNC1I1 ITGB5 HLA-DQB1 ANKRD44 ELMO1 CDC73 HSPA2 MAL2 UGT1A9 ITGA8 GSN KIF5B SEC24C SEMA3B NEO1 PRPS2 FNBP1L GSTM1 UBQLN2 PRPSAP2 CYB5R2 HPCAL1 TBCD RCSD1 YTHDF3 ETFB DNM1 PSMB7 TAP1 AKT2 YWHAH PLS1 LSM1 FAM162B ITGB8 THOC2 ABHD10 MYBBP1A GRHPR MAN2A1 PKN2 DBT CCDC6 AGRN REXO2 CAPNS1 F10 UCHL5 ERAP2 PTGR1 HDHD2 NDUFS1 CDS2 PPIL1 ANXA11 BPNT1 DNAJC11 ANXA5 RP2 PKP4 LANCL1 RAB3GAP2 PRXL2A PSMB2 RPS6 SEC24D DDX42 RIGI GOT1 USO1 LSM6 KPNA1 MAN2C1 ATP2B1 LARP7 ZC3HAV1 RALB SLCO2A1 TMEM126A CYP20A1 GPRIN3 TERF2IP PSMD1 YWHAG ATP2A3 HSPA8 DLG1 TXNDC17 JUP HNRNPR SSR4 UQCRFS1 CMPK2 NDUFS3 RPS12 TRIP10 ETFA DST STK3 TBCA ENOPH1 AP2A2 COPS4 BCKDHA ATP6V1E1 GNB2 RAB5B PLXNB2 LPCAT3 PSME1 STING1 WDR1 SYNCRIP TRAPPC5 KRT23 COMMD9 CYC1 MAPRE1 NR2F2 TPM4 CDV3 LSM14A MRPL12 UQCR10 ANXA4 MBNL1 GRB2 PON1 RBM3 YARS2 PPID PPP2R5A SCARB2 MAGI2 RANBP3 INMT BNIP2 ARMCX3 RABEP1 DYSF IPO9 LCN2 DHX30 DNAJC3 NDUFA12 REEP5 COPB2 YWHAE CHMP4A STAM PRKCI HSD17B4 ARAP1 LAD1 PGM2 SCCPDH CUL4A DDN DPYSL2 DYNC1I2 PRKD1 DNAJB4 SARS2 CORO2B ALDH3A2 SCRIB VAMP3 NAPG PRPSAP1 HSPH1 CRKL CALR NEDD4 SOD1 ARF1 EHD4 EEF2 CLIC2 GSTM4 SLC25A3 AGL PEAR1 YBX3 NUBPL HNRNPA3 YES1 COX5A PI4K2A RASSF8 PPP2R5D VASN MTOR NT5DC2 PLCG2 TEK STAT5B CLASP2 DDOST SLC25A13 GNAI2 MX1 DYNLL2 U2AF2 TM9SF3 RPS3 EEA1 AP2A1 RRAS2 ALDH1A1 GAA NDUFB5 CYFIP2 SPTBN1 DSTN SERPINA3 CETN2 TXLNA RPE CKAP5 PSMA2 LIPA EEF1B2 TXNRD1 NSUN2 ACTL6A BAG6 STUB1 SEC61B ACSS2 TPM3 LAP3 WDFY1 PAK1 HSPD1 RAD50 NRM RAN SPRYD4 EPS15 STRIP1 NXN APPL1 INF2 RDX HP1BP3 NDUFA13 LANCL2 TCERG1 CYB5B CLIC1 SLC27A3 STRN CAPZA2 DOCK8 NCBP1 PICALM RPS23 CES1 SAP18 PYGM SDSL NUP62 KTN1 RAB6A ARPC5 NUDT16 ACSL4 PSMB10 DYNLT1 RPL19 MAP6 SYNPO2 LRBA HNRNPH2 ITGB1 ATP6V1F PRPF40A NUCLEOLIN MACF1 POLR2C CHP1 NUP107 ATP11C LHPP PTGFRN MYO1D YBX1 IGSF8 ALDH1B1 NCKIPSD CLIP2 PLCB3 PPP1R12B PPP2R5E H1-1 SIAE HSDL2 CYCS PARP9 BST2 LAMP2 PDHX GSPT1 GIMAP4 VPS4A YAP1 ATXN10 CAP2 NFYC PSMD9 AK2 AASS GPX4 PCCA FAM3C RAB4A PELO CTPS2 TNFAIP2 AP1B1 EML4 NAE1 FYN CAPN2 OTUB1 HNRNPH3 SMU1 CTSD TM9SF4 SDHA HSPA5 VCPIP1 FKBP15 DBNL ITIH5 ANP32E DDX3Y MGMT PAFAH1B2 TUFM LBR LUC7L2 MECP2 MT1X LETM1 LONP1 RELCH AKR1C3 RAB8A PPP3CB CAD PGM3 GSDMA GOLIM4 CSNK2B NOSTRIN COASY LZIC FLYWCH2 COX6C TBC1D15 UGP2 PI4KA MTM1 PRPF4 CHORDC1 PTPN11 S100A10 NPR3 NDUFA6 DDX1 GAPDH ACP1 AFAP1L2 FMNL3 EPHA2 PIP4K2A UBR1 GSR UCHL3 SEL1L ADD3 ITSN2 CBR1 CUL4B RAB14 IQGAP1 RSU1 PGK1 TMTC3 CASP1 EIF2S3 VAT1 LIG3 CRYZ TMCC3 ZFR PPM1A RAB2B PSMB1 SEC23B MPDU1 HSP90AA1 SLC25A4 IST1 BCAT2 RPS10 TMED2 FABP3 GM2A RTCA CPT2 INTS3 ALDOC MBOAT7 SEC23A GBF1 MAPK3 TIMM9 NPLOC4 ESYT1 VAMP7 CUTA CERT1 TBC1D1 PLOD3 RTN4 COPS7A OAS3 ACIN1 ATP6V1H YWHAQ HLA-B RAB1B PALMD SCFD1 ERLIN1 EEF1A1 HPRT1 HMGCL UBA6 RHOT2 MX2 VDAC1 MAP4 EPS15L1 COMMD2 SNRPE ADRM1 ACTR3 SP100 THSD7A NIBAN2 ATRN RUFY1 CLIP1 CDH1 POR ANTXR2 CD81 KRAS IFIT5 TNPO3 ARHGAP17 ARHGAP25 PPP3R1 SEC31A PHLDB2 LRRC57 SCAMP3 GRN LTA4H BPGM MARK2 TRIM47 TES LSP1 EIF3E CCT7 ALG5 DLST NDNF PARP4 CAPZB UBXN6 NUP133 RNPEP BRK1 ESAM JMJD7 HLA-C MYH10 KARS1 DPYD TGFBR2 MST1 PPP2R1A PRP4K YY1 SEPTIN10 PPP4R1 SSRP1 RNPS1 TBC1D9B NUP98 STXBP1 FBLN7 GOLGA2 CALCRL ARVCF DERA KPNB1 NUP214 DNAJC9 FGD5 PFN1 PSMD3 TRIM28 FXR2 RHOB FTL DNM2 UQCRC2 GPNMB TOM1L2 COMMD7 SURF4 GAL3ST1 FARSA TIMM44 PPP1R18 SKIC8 HSP90AB1 AUH TBC1D5 CD59 HRAS UTRN RHOA NOS1AP PLBD1 HINT1 GPC6 ALDH18A1 ARPC5L MYLK SCIN MIF SHROOM2 RPL34 PGAM1 OSBPL8 CFB DDX39B GNAI3 STAT3 DHX36 ARF4 CEACAM1 ACADM ATP6V1D SLC2A1 SH3KBP1 SART1 WDR7 IGF2R KPNA6 THUMPD1 IVD HNRNPL DAG1 PSMB4 KHDRBS3 MYO1C PSME2 GIT2 TRIOBP NDUFV1 MFN2 ARSA KHSRP RAP1A CBX3 HNRNPH1 BTF3 DRG2 LMF2 ERC1 STX7 MAP4K4 BAG3 FLT1 ANXA6 THY1 ZRANB2 STK10 TRA2A PALS1 COXFA4 ADAM10 PCYT2 SLC25A5 EPB41L1 TXNDC5 RAB10 ATL3 PPM1G ADAM9 PDHB HSD17B10 NUDCD2 SRP9 SEC13 TPT1 ITGA1 HLA-A HLA-DRA IMPDH2 MAP2K2 RHOC TOM1 SKIC3 UQCRC1 PIK3R4 PSMA5 SHPK ANO10 MARK3 CRAT COL4A3 PDS5B MSI2 PLSCR3 PTH1R TCP1 GAK ITGA5 KRT8 LUC7L3 FAF1 IARS2 STAU1 MGST3 PSMD14 SNRPD3 SKIC2 NUDC RPL30 PSMA6 TSPAN14 CRYAB ACAP2 CHMP6 CPNE3 TGFB1I1 FAM114A1 GALT MNDA WDR44 PGD NUP54 ATP1B1 VPS53 OCIAD2 LIMCH1 VPS37C STXBP3 ME2 RAB3GAP1 TNS3 APRT TCP11L1 OXCT1 HACL2 PHACTR4 HNRNPM ITM2B TANC1 VIM CD34 CPNE8 PPIA SH3BGRL2 FRYL HLA-DRB1 VPS51 SFPQ CDC42 PSMD13 RECK KIAA1217 GORASP2 RABGAP1L ENO3 DNASE1L3 MAN1A1 CCNY SPR PCCB AKT1 GGH KCMF1 TTC38 HINT2 ANXA2 MRPL44 COPG1 STX2 GPI FN3KRP TUBB2A CD2AP PLEC MCFD2 HOGA1 EIF4A2 CROCC LARP1 MAP2 NDUFV2 GOLGA3 RNF213 HNRNPA2B1 PANK4 DARS1 NEXN GULP1 RAB3D MYO9B MTMR9 GOT2 CCT2 DOCK9 FBXO2 PSMC3 CTSG ST13 ENO1 CAB39L PRRC1 CS FRY STRN3 SEPTIN9 CTPS1 DDX46 MDH1 SMCO3 MOB1A SPECC1 TRAPPC4 SMAD2 LDHA GOLPH3 PDE3A GIMAP8 PPBP UQCRB TXN SLC3A2 SEC61A1 FYCO1 HNRNPA0 PPP2CA SAR1B CES2 PNPLA6 VCL NELFB RING1 SRP54 FUBP1 PSMD4 DENND10 ALAD KPNA3 ARL2BP RTCB CSTF3 CCDC93 PPP1R21 PDXK PRDX1 HOOK3 RPLP1 RRAGA ALDOA ERH PKM PPP6R3 PPP1CC ACSS3 CLTC OPLAH CNP GLUD1 ATP6V0A1 AHNAK RPS16 TLR3 MRGPRF SLK IL6ST RAB23 TRIM5 GFM1 XPOT NUDCD1 RAB7A OPTN PPP1R7 ITGA2B MRPS27 ECI2 STOM KANK1 MAPK14 FAS MYEF2 NUMB CDH5 MICOS13 ICAM1 PDS5A RAD23B SHMT2 PTBP1 HARS2 CTNNBL1 ALS2CL QPRT NCK1 ENPEP PTK2 FIS1 TALDO1 NOL3 CDK5RAP3 SNX4 MYG1 ILF2 FGB SNX9 PTGIS NCLN GMPPA MAPK9 LGALS3BP OPA1 MAP1B BZW2 SYDE1 CRELD1 SLC44A1 SHROOM3 GNA13 RRAGC SPATS2L INPP4B RBM10 COPS5 IMMT MYLK3 APOL1 ARL2 GABPA CDKN1B NR3C1 SET VPS28 LRRC40 LYPLAL1 STK17B HDAC6 HEBP2 PRPS1 PEF1 ILF3 TCOF1 EXOC2 WASF2 CNN2 SIRT5 FHIP2A ITPR1 HNRNPLL EFNB1 RRAS XRCC6 VPS11 TPM2 DOCK1 SF1 NUCKS1 PNN CFL1 MMRN2 CTTN EFEMP2 SMARCC2 DENND4C EIF4B ATE1 CYFIP1 PSMC4 TAX1BP3 FLII H6PD TACC1 CSNK2A2 PCYOX1 EVA1B RIPK1 PDE12 THRAP3 NCALD MYO1B CUL2 FMNL2 DYNLL1 MRPS35 SBF2 FKBP1A COMMD10 DCUN1D1 MRC1 PHLDB1 C11orf58 PLCD1 PTPRG PGRMC2 MTSS1 SFXN1 ABI1 ECE1 EDC4 DNM1L DAD1 CD109 TIPRL TSPAN6 MROH1 ATP2B4 HSD17B8 SPTAN1 STAT5A MVP LYPLA2 BDH2 MAT2A CDC42EP1 UBA7 TAPBP EFR3A VPS25 PPA1 ACOT13 BCAR1 VPS45 GSTP1 HSPB1 SERPINB6 ARL8B NQO1 HADH ETHE1 CSTB MYH9 GNAS PGP COA3 NAGK TJP2 RPSA MCCC2 PSMC6 SNAP23 ATG3 PLA2R1 ADAR CCT3 ATL1 SART3 P4HB RAB22A NARS1 PMPCB SEC22B GPD1L LRRFIP1 TRAP1 AGR2 SLTM HIBADH RILPL1 ACOT7 GUSB CDH13 EPS8 NCSTN ALDH1A2 DTYMK EPB41L2 LIMS1 GPC4 PDP1 HYOU1 LIN7C HTATSF1 ATAD3A MYO18A ARF5 TOMM40 PKN1 DDRGK1 RPL15 DKC1 LUZP1 COPS7B CAPN1 WDR37 PEX19 RNH1 RAP2A ACO1 NAPA HADHA DCTN3 GCDH GLS COPS2 AIMP2 EPB41L3 PDHA1 RPN2 ISYNA1 PPP2R2A GNB4 LSM12 PLTP LMNA ELMO2 DBN1 MPC2 TUBB STOML2 AP2B1 ANO6 VPS52 HDAC1 NAA15 PRMT5 POGLUT3 IGFBP4 MYO1F APEH TUBB4B ARHGEF37 TAP2 CAP1 IFIT2 DDI2 NAP1L1 DYNC1LI2 ARHGEF2 CUL5 HNRNPK ACADVL RPA2 THOP1 VAT1L PLCL1 PLXND1 PIGS SCYL2 AK5 LACTB DDX60 PPIG TTR ARFGAP2 TRIM22 YWHAZ PHB2 PARVA HADHB SNX1 PSMF1 GDI2 PAPSS2 ARHGEF17 CTNND1 UROD CPNE1 KIF13A PLOD1 IBA57 SELENBP1 FGL2 CTIF BTN3A3 ADD1 EIF2B1 GMPR2 PXN DSP

Column: 12967_2023_3934_MOESM6_ESM.xlsx-1152_DEGs-Supplementary_Table_S5_3_The_protein-per-mRNA_FC_ratio_analysis_for_1152_differentially_expressed_genes
Caption: to systematically explore expression differences between proteins and their corresponding mRNAs. A total of 2,9**6**  Additional file 6: Tables S5. The protein-per-mRNA FC ratio analysis
Genes (1151): ALDH1L1 HSPA12B GMFG ERP29 LMAN2 NPEPPS IFITM3 BUB3 APOM RANGAP1 LGALS8 PIP4K2C EML2 RAC2 GET3 ANGPTL3 COL4A1 PSMB9 ANXA3 PSMB5 CALML3 LMNB2 VKORC1L1 EMD TUBA1C MACROD1 AP1M1 AOC1 RBBP4 KLC1 SDCBP SLC44A2 RPL36 SNTB2 MMUT VPS29 SNX3 S100A8 TTLL12 COL14A1 TRMT112 NDUFA2 ITIH3 GAS2 IAH1 SARNP C2 COL6A2 TKT RARS1 GBE1 COMMD3 PPP5C VAV2 TMSB4X ACAT1 SNRPB2 CAV1 EIF3J EIF3B XRCC5 UBE2L3 CDH11 PHGDH API5 RCC2 LAMTOR1 PARD3B PNP ECHS1 CISD1 TGM2 HRG CISD2 SNTB1 LPP FBP1 MAPT SRP72 EIF5 THBS1 MATR3 RALY PYGL RPL32 SEPHS1 DOCK5 SRC LAMTOR3 RBBP7 DDX17 CD47 RPL4 RPS18 APOH MCAM PRCP ENAH PACSIN3 LTBP4 AGMAT SCAMP2 PGRMC1 RPS15A BASP1 LARS1 RBM25 AK1 CTBP1 PRKAA1 GK MFGE8 ARRB1 BKGD SERPINA4 FCGRT C1S FXR1 PARVB SORBS1 BLVRB TARS1 EIF6 ARPC2 PAH PPFIBP1 DIABLO EIF3F QSOX1 CA2 APP RRBP1 SUCLG2 PDLIM7 DHX15 CFP BHMT2 HARS1 ARHGEF6 RPL5 COPB1 CNN1 LYZ LMCD1 PAFAH1B3 PDCD10 TPR AAMDC EIF3I HS1BP3 ELN PA2G4 TNPO1 PSMD11 NANS AIDA PDAP1 NME3 QDPR DDAH2 ATP1B3 PTPN12 SNX6 DUSP23 A1BG LDHD GPS1 CNRIP1 SRI GGACT CAPRIN1 CDC37 S100A9 RAB21 GLYAT MFAP2 SRM LGALS3 GIT1 EIF4H AZGP1 TWF1 CSRP2 SPARC RPS9 TPPP3 MAP2K1 SPCS2 RPL3 OGDHL BCAM ALDH4A1 NUTF2 MLEC ARPC1B UBTF C1R PTPN23 CD99L2 BPHL LIMA1 SIRPA AIP BHMT CACYBP PFDN2 MRC2 VAPA SSBP1 MMP2 EPRS1 NDUFS8 QKI SRGAP2 FLNA APEX1 APMAP VAPB RPS5 NOP56 RPL27A PALM2AKAP2 SMC3 ITGA11 PUF60 MXRA8 MAMDC2 CARHSP1 IKBIP RHOG PLD3 TUBB4A SF3A1 SDHB TINAG TIMM50 RPL21 LSM3 SNRPA1 FAHD1 RIC8A TAF15 SLC25A12 EIF2AK2 TMPO GUK1 RPL12 COPZ1 RPL38 FMR1 KHK TUBB3 AP1G1 CKB ALDH6A1 CLINT1 ADPRS CHMP5 CPT1A NDUFB10 GATM TXNL1 C1QB MAP2K4 CAMK2D NRIP2 AP2M1 AKR7A3 MSRA GGT5 RPS11 ACYP2 PABPC1 SAE1 MACROH2A1 MYOF SUMF2 ZYX B2M RPS6KA3 GRIPAP1 XRN2 ITIH2 DDT KRT18 DBI FDPS IFITM1 SERPINE2 UPF1 AIF1L THSD4 ARCN1 TSC22D1 TECR NUCB1 SCRN1 EMCN PSMC1 CAPG AEBP1 HDLBP AGK GNAI1 CYB5R1 IGFBP5 RAB12 ITGB3 NUDT2 SH3BGRL3 SND1 ARL6IP5 H1-3 NEDD4L PLEKHO2 RPL31 DPP4 SNRNP70 GLYR1 TRIP6 ERMP1 F13A1 TMED4 GLO1 UFM1 STMN1 CHST13 ARHGEF7 ANGPTL6 GSDMD MAT2B TFAM MME RPL7 SRSF7 COX6B1 VWA5A FHL2 UBR4 RAP2B ARHGDIB TPD52 PPME1 SHMT1 PDIA5 SSR1 PALM LASP1 DDC GPD2 EPB41 EHD3 SH3BGRL SRRT LMAN1 CLTB CUL3 NT5DC1 ABCF1 ARFIP1 RPL18A PFKP OGDH AKAP12 AFM SNRPD1 NRP1 LRPPRC HIBCH MATN2 STIP1 TSPAN9 COL21A1 INPPL1 PPIB FMN2 DIAPH1 KRT7 UBA2 PSAP SBDS NEK7 CD74 CXADR PTPRO LRRC59 DPM1 VPS4B DYNLRB1 ANP32B PRDX2 PBLD SNX27 CFH CNDP2 GLOD4 ACTR1A NUDT21 LTBP1 EFHD2 PON2 GPX1 RUVBL2 MYADM DNAJC13 COL18A1 CD55 TMSB10 UBE2N PRELP SERPINA1 AGT HTT PPP6C COL6A3 DNAJB11 SEPTIN8 HSD17B11 TMEM14C PFDN6 KHDRBS1 PCK2 CLC UGGT1 ASAH1 COMP PCBP1 EIF4E DCXR COL8A1 PPT1 DPP6 AP3B1 RPL11 MGLL GNS HNRNPUL1 TMOD3 ADSS2 RPS27A RASIP1 LUM NCK2 PRKG1 TSKU SYNE1 MPRIP ADIRF NECAP2 NEK9 RPL13 LPCAT2 PFDN4 RPS25 GNAQ PITPNA UBA1 VTI1A REN NDUFS7 EFEMP1 CSE1L ANPEP TST S100A6 BANF1 PLAA THBS2 CPNE2 ACSM2A CBX5 GALM TINAGL1 RPS24 MTX2 IGLL5 IGFBP7 MAGOH DDX39A HNRNPA1 EML1 CHDH RBMX PIP4K2B NACA HPD DCPS TMED9 TAGLN RBP1 ACSF2 OCIAD1 RPL7A SEC61G DHRS7 TMX3 PKLR SAMM50 CAT IARS1 ADH1B SUN1 HUWE1 DAAM2 COL3A1 ANP32A PDCD4 FNBP1 SF3A3 SPTB CLEC11A RPL24 RPL28 EIF3D LEMD2 STX12 EMC2 DNM3 RPS4X PRDX6 MANF APOC1 ERGIC1 DEK CHMP2A PEA15 PCNP GNL1 PDZK1 LDHB CPSF6 CSDE1 EIF3L C1QA CUBN YKT6 GART PTRHD1 CACNA2D1 TRIM25 ENSA COPS8 DUT TOMM22 GFUS MTA2 PCK1 NPHS1 NID2 TPM1 FLT4 C7 LRP2 CARS1 FTCD NDUFV3 SUB1 RSL1D1 TSN PEPD CDH16 SPAG9 MTPN CLTA EMILIN1 FCN3 FAH SNX12 TCEA1 NUMA1 ASPH PHPT1 NNMT FBLN5 HSPB6 WFS1 COX4I1 SORD FAM120A SERPINA5 DDX5 SERPINB8 EXOC4 TMEM43 EPHX2 NES NPEPL1 NAT8 SRSF11 ESYT2 COL4A2 GTF2I RAB34 SERPINH1 NPC2 CD44 S100A4 ANK3 SNRPD2 RAB1A ACADSB STIM1 THYN1 GDA BCAP31 FERMT3 CLU C1orf198 EIF2S2 NT5C2 SEPTIN5 PRODH2 ASMTL PLCG1 HM13 ETF1 SF3B2 NDUFB4 NT5E CLEC3B AP3M1 ASPA DNAJA2 FHL1 CRYL1 LZTFL1 PRKACB RPS14 SUPT16H HPGD C1QC HLA-E USP5 CRTAC1 SVIL UBA3 FBN1 RAPH1 CNOT12 PSIP1 FKBP2 RPL9 VTA1 BSG DCTN4 RBBP9 C4A CALU RARRES2 EIF3A FUBP3 UMOD DDAH1 FUS RBP5 NCEH1 GFPT1 EXOC3 ERP44 SERBP1 RPL14 ERLIN2 EIF4A3 VCAM1 CDIPT IDH3G ITGA2 TM9SF2 FN1 ABHD14B CIRBP NAMPT CALB1 EIF4G1 UCHL1 TGFBI ADPRH ARL1 KRT19 PDLIM3 DNPH1 RPS3A ENG LNPEP HDGF RPL10A CTSC H1-0 IPO5 HYI FAT1 FBLIM1 SORBS2 DPY30 HMOX2 RPL6 YARS1 ARL8A UFC1 C12orf57 IDH1 RANBP1 PSAT1 NIBAN1 APOC3 PRMT1 RPS20 PDLIM1 CPM CBR3 TPMT COLGALT1 ALDH2 RECQL MARCKS EFTUD2 FLNC PARP1 CTNNA1 SCRN2 AIF1 RALA BCL2L13 SNX2 GPX3 VPS16 CALD1 H1-10 BZW1 PRRC2C RPS7 PITPNB CDC42BPA PCNA APOD CDC42BPB UBAP2L PODXL THEM6 U2AF1 RFTN1 ASPN HTRA1 NPTN RPS27 GLG1 NPHS2 TMEM33 RPL23 CMAS UBE2I EHD2 EIF3K SEC11A ACAA2 H1-2 HLA-DPB1 NASP CSK PRSS23 RBMXL1 PPP1CA TWF2 IDH3A CASK SORBS3 ITPA RPL18 PCDH1 GSS GCA TMBIM1 NDUFA5 CD9 PPM1F LGALS1 MAOA NHERF1 LAMA4 GSTK1 RPS27L RTN3 DPEP1 HAGH COL4A5 UBE2M AHSA1 SFXN3 CMBL AOC3 PPIL3 CD151 TRAPPC3 ABLIM2 OLFML3 RMDN1 ARF6 COPA RPL8 PEBP1 PIGR ECM1 NME1 LIPC TMX1 ACY1 GLRX3 HIP1 RPS15 FKBP3 GBP1 EHHADH SULT1A1 SUN2 COPS6 MYCBP COL15A1 FABP5 EXOC3L2 CORO1C S100A13 EIF1 RPL23A SACM1L TSNAX ENDOD1 PTMA UGT2B7 NXF1 AKR1A1 ROCK2 PRKRA NDUFB9 DPP3 KGD4 PLIN3 ACSL3 CXCL12 WNK1 RAC1 RBM14 SNCA DLD ECHDC3 GNG12 SNRPA EIF2S1 TCEAL3 DNAJC8 ALDOB NTN4 PTP4A1 RBM39 GMPPB MTDH RPRD1B EPN2 STAM2 CHID1 HGD COMMD4 ARHGAP18 PFDN5 CCDC22 FABP1 MT1G SCAMP1 ARHGAP1 NIT2 HNRNPAB EML3 SAMHD1 RGN IGFBP2 PLG SNX18 PITHD1 SUCLG1 VTN APOE RPL27 PAWR ASS1 EEF1E1 RCN1 STT3A NAA38 ATP6V1B2 MYH11 TMEM205 SLC4A4 COX5B NEBL GPD1 PAFAH1B1 ATP6V1A VWA1 CLIC5 PSMD2 EWSR1 LTF MYO6 DPYS SNCG BGN SRSF9 SRSF5 STT3B COPE EIF4G2 PAICS SMC1A PDIA4 TIMM13 HEXB PDCD6 PACSIN2 ATP1A2 PMVK DHX9 ISG15 PAIP1 RPL13A SOD3 FARP1 GNA11 TBL2 ACTR1B ERAP1 CFHR1 GNB1 LRRC47 FBLN2 PYCARD HBG2 AHCYL2 RAB13 PTPN1 MCTS1 STAT6 KANK3 HSPA12A HCLS1 DYNC1H1 RAP1GDS1 STRAP POSTN PRAF2 EDF1 PCBP2 PLXDC2 TYMP RBPMS EIF3H UBE2Z CPPED1 PAPLN PRKAG1 VPS13C SLC12A4 COL1A1 C1QBP LSM2 DDX6 PIN1 UBXN1 SLC27A2 ACTN1 AP3D1 FKBP5 CORO1B CNTN1 FAM162A COL6A1 DMGDH NIPSNAP3A RPS26 LAMA5 RPL10 CD5L UBLCP1 PRPF8 IFI16 ICAM2 RPS21 ECHDC1 GTPBP1 CTSZ HSPG2 FN3K LIMS2 PCOLCE RPS28 NIF3L1 AP3S1 FLNB SERPINA6 SLC25A24 SEPTIN4 IDH2 PTGDS CSNK1A1 BLVRA DDX21 HNRNPUL2 LAMP1 GRPEL1 DNAJB1 SRSF4 RELA LYPLA1 ABAT PSME3 DYNC1LI1 DRAP1 CFD CR1 CSPG4 GIMAP1 HSD17B12 H1-4 SYNE2 SRSF1 TPRKB ANG PFAS AKR1B1 DAZAP1 PPP1R12A FARSB ACLY MAGED2 ATG7 SFRP1 SLFN5 APOC2 TXNDC12 TOP1 MOGS SERPINF2 SF3B3 DCN LSM4 CTSA TOR1AIP1 HAAO RAB31 PRKACA RPLP2 HSD11B2 FLOT2 SERPINF1 NOP58 MAP1S HK1 COL12A1 SLC25A1 RPA1 U2SURP C3 PAK2 SOD2 FBLN1 HCFC1 NSF PGM5 KRT17 PRKCSH PMM2 QNG1 ADK SH3GLB1 MACROH2A2 PDCD5 DNAJA1 ENO2 SPON1 ZMPSTE24 ARHGEF10 TMX4 TRA2B UFL1 RBP4 ARPC3 CZIB NHLRC2 KNG1 WASL PDLIM4 SYPL1 PROS1 KRT80 TNC PSMC5 MFAP4 NDUFB6 FABP4 CYRIB TAGLN2 FMO1 AMBP VCAN RPS8 BBOX1 AP1S1 LSM7 CRYM NDRG1 PDGFRB CNN3 PRKDC TFRC PRPF19 ARPC4 SRP14 LAMB1 GMPS RPL35 HMGB1 TFG POLR2L BAX WDR82 CORO1A RAB35 FKBP4 COL1A2 PDLIM2 GANAB ELAVL1 RAI14 NAP1L4 VPS26B TIMP3 FBL GLYATL1 SH3GL1 KRT10 ACSM2B IPO7 ALDH8A1 PXDN AP2S1 HMGB2 A2M FKBP9 RPS13 HMGA1 NDRG2 NDUFA8 RAB8B
